Source: Rummagene, which extracts columns of genes from supplementary tables. Genes are given as human symbols even where the study used another organism, and not in the table's order.

Genes (6): MLH1, CACNA1G, IGF2, SOCS1, NEUROG1, RUNX3
Column: 13148_2019_691_MOESM1_ESM.docx-0-Unnamed_0
Caption: CIMP-high. As part of the selection criteria, all 40 SSAs were also CIMP-high. Specifically, NEUROG**1**  Supplementary Table 1. Detailed CIMP and MLH1 MethyLight results. (DOCX 13 kb)

Genes (1153): C3orf70, BAHCC1, MCM5, ZCCHC4, PPIB, OSBPL11, CCDC149, HENMT1, NTNG1, CENPM, TMEM243, TMEM229B, FMN2, CRYL1, PCM1, DENND2C, DAXX, CMC1, PHYHIPL, IRF8, PLCD1, TEC, LSM5, ANTXR1, DMRT2, PPP2R1A, ZNF354B, RGL2, SGCB, RYK, SMAP2, PIP5KL1, PPM1E, SEPTIN8, STOML2, LRRFIP1, MED24, FBRSL1, HAPSTR1, GNAS, ACBD7, PPP2R2B, BSDC1, CYREN, MRPL23, DTD1, KAT6B, ALX4, DPP7, EPHB6, CADM4, C8orf33, HOXD11, HDAC7, SLC37A2, RMC1, TACR1, LSM14A, CYC1, ARHGDIG, RUVBL1, GPR157, YBX1, RGMB, CADM1, SH3BP2, DOLPP1, LSM14B, MCTP1, TESMIN, ROCK1, MCCC1, LRCOL1, ZW10, ZNF514, COL19A1, TRPS1, COQ3, CARS1, RAD54L, SCARB1, RIIAD1, CILP2, ANKRD24, GYG1, ULBP2, ADAMTS3, NLE1, NEU3, TPBG, H4C16, HYKK, WDFY2, SYNGR1, PGBD5, PAQR3, ST8SIA1, ALS2, CDK7, AP2S1, CCDC102A, KPNA1, SEMA6D, ZNF619, MAP2, MED18, RNF168, ARF1, WSB2, RAB32, RAB6A, SLC16A9, ZPR1, PPP1R14C, ALG14, SRFBP1, SLC66A2, ZC3HAV1, SCUBE1, SEC11A, TMEM192, HDHD3, GRIN3A, MARK3, PGRMC2, MNT, ELAC2, NELFA, CYBRD1, NUAK2, DCUN1D1, GBX1, VRK1, TRDMT1, ZBTB35, RTN4RL2, FAM131B, ABTB2, AGA, LMAN2, KANK2, LMX1A, WNT3, INO80, MANEAL, PTGER2, RAB18, ANGPTL6, CFAP263, CYP46A1, WDR17, NELL2, PFDN4, TMEM219, EML6, RAB6B, LASP1, KAT5, FBXW8, CCSER1, ADCY3, SNX27, RTN4RL1, MTFR2, MAPK15, BNC2, ZNF200, DLG4, KCNIP2, TMEM200B, NTN1, ANK1, SHISA7, CNBP, GJA3, ME2, AKAP12, HAP1, EVX2, CHCHD6, CD9, HRK, LBH, FASTK, EIF4E3, PON3, CFL2, RING1, CCDC15, MTSS1, DMTN, PUM2, DCAF4, SHFL, CNR1, ATP5MC2, FAM171A1, SLC12A4, INAFM1, ADRB3, C1orf198, GADD45G, CARMIL1, TNFAIP8, LHX9, CHD4, DIDO1, PCLO, JADE1, NATD1, MYLIP, DUS1L, CHD5, CLASRP, XPO4, LHFPL6, USP14, VAX1, ENTREP3, RRM2, SAMD13, AOPEP, LEKR1, PTPN4, ZNF180, MND1, CCDC124, CCDC9, ERCC1, CORO1B, ZNF101, SH3GL2, DCUN1D4, LHX6, IFITM5, ADGRV1, MYH10, PDE4C, GPC1, RBM6, NUDT8, FPGS, GJC1, AKR1B1, ATP6V1C2, IQGAP3, EPS15L1, MCOLN1, SYPL2, MSRB3, HCRTR1, WSCD1, SART1, COL11A2, MGA, SRD5A2, NDRG1, FGF9, AGTR1, MAPK4, ZIC2, HCN2, ITM2C, FICD, ARGLU1, CAMK4, INPP5B, FAIM, SFRP2, COCH, PRICKLE1, NR3C2, B4GALNT1, ECE1, LYRM2, NRG2, MLPH, IGF2BP2, SV2B, CNEP1R1, RMDN2, RFC2, STAU1, ATP6V0B, TTK, FBXO6, VGLL3, VPS4B, RNF220, AAAS, PCOLCE2, ZNF133, MIPOL1, SUPT20H, CFLAR, SYT2, TRPC4AP, SCAF4, SCN8A, CASP6, BARX1, CCDC106, CAMK2D, CFAP77, TLE4, CHGA, GABARAPL1, YPEL5, LSM4, SNRNP70, NAA30, PLOD2, TMEM230, ZCCHC10, CBX8, UBE2K, SLC6A4, C14orf39, CHPF2, COA7, JOSD1, AUTS2, PRKAR2B, SASH1, SPSB1, GIPC1, DPY19L4, CNNM4, CADPS2, ARRDC2, DHDDS, MTRF1L, PRICKLE2, HTR7, UBE2N, CD200, PARK7, RPA2, ZNF24, CFAP53, SCNN1B, ZFP41, CSPG5, CDK4, C1orf52, LOXL4, LMBRD1, SFXN4, CEP41, HPCAL1, ZZZ3, PAIP1, CSNK1G3, DHODH, CGNL1, INPP4B, FLT4, FLII, DPP8, REEP1, DNMT3A, CCND1, NT5C3A, CDC14B, CCDC60, BAIAP3, TBC1D7, NPR3, MAPK1, MIXL1, BIRC6, LPAR3, TMEM128, METTL3, PAX5, SCAF11, RUNX1T1, FSCN2, LENG9, GK5, RASAL1, DLEC1, HAX1, MLYCD, PHLDA2, CDKN1A, DGCR6, NKAIN2, TAC1, SIM2, CTIF, GPR19, VARS2, RPL22, TRIM67, EED, GET1, TTPA, ABCC9, CDC42SE2, BCL2L13, TLE3, ZFAND4, VAC14, RASGEF1A, SNAPC3, MTO1, PRKD2, KLF7, SPTSSB, CACFD1, HFM1, EYA3, FAAP20, RTN1, SLC26A2, GOLM2, RSRC1, KLF10, SLC37A4, FAM204A, LETM2, TENM4, NOM1, IQCJ-SCHIP1, NPTX2, TMEM248, ACTL6A, CAMK2B, RPS19, HCN1, DIPK2A, TMEM268, IGFL4, SLC4A7, ARID2, SLC11A2, TTI2, ZFAND2B, ZNF169, ZBBX, EMX1, ICA1L, ADD1, MEIOB, HSPA12A, ZNF444, AP3B1, MIA3, GFOD1, ESRRG, ACYP2, NTRK1, NDE1, CELSR1, VASP, SORD, GPR150, COQ2, RELL1, PDIA6, TBXT, TRIM62, PTPRA, RPL39L, ATOSB, NBPF1, ZMAT4, SCCPDH, EIF5A, POGK, MAD2L2, EBF4, CDIN1, RPS7, ZNF451, ITGA2B, MARK1, RDM1, SLC10A7, PTCH1, USP3, STAT1, LRRC32, ZNF324B, B3GNT2, AMOTL2, SERPINE2, PRKG2, CELF4, ZNF697, HSPA13, RNF4, SPATA24, MOK, BRPF1, PCDH9, STUM, GLIS1, MRPL3, HPS3, NUCB2, BRIP1, ZNF438, CLNS1A, HYCC1, NDRG4, SIGLEC15, BCL11A, P2RX4, KDM5B, TNFRSF21, FAM78B, ZC2HC1A, DEGS2, NKX1-2, OGDHL, MXD4, CEP112, STX6, ATF3, NECTIN2, ADAM11, FAM78A, ACBD5, GAMT, TTC21B, GFUS, B3GLCT, ST8SIA6, GTF2IRD1, LYPD6, CAMKV, PPRC1, NFKB2, BRAF, HLA-C, SLC25A16, ZNF837, BBX, PTHLH, VCL, LRRC43, SNAPC2, FBXO33, KCNN2, FAM91A1, CCDC136, NAA25, BACH2, SPRY2, HOXA2, EPB41L5, MAPK14, SPIDR, GCC1, LAMC1, TAFA5, PLAAT3, STK32C, DEUP1, ZMAT3, ZNF839, TP53BP1, WNT11, TBCD, BOD1, PPP1R42, MN1, CARS2, ZC3H18, PDE6B, ARHGEF25, DPYSL3, GRM8, RERG, ASXL1, BCAS4, CASZ1, EMID1, ATP4A, MRPL1, BIN1, LRGUK, ZNF512B, SMIM20, STOX2, IGSF11, TAF3, EFEMP2, CRABP2, HSD17B8, SLC17A7, TUBB2B, NOL11, DSTYK, FDXR, PRDM15, EMC2, CDC42EP1, ZNF396, NCOA2, MRAS, CYP24A1, QTRT1, PLA2G15, PEX10, ROR2, FAM124A, PRPF18, SFMBT2, YKT6, ASH2L, WDR19, RFTN1, CLP1, COX19, PTGDS, PSRC1, SLC35B3, HERC1, SP6, LRP6, WDR82, TEF, RREB1, AP1G1, UGP2, CIC, ADAM33, FMN1, SACK1D, RNF208, ALDH7A1, MLLT10, FZD8, MNS1, TMEM9, WBP2, GPR63, TMBIM6, POLD2, HIPK3, STC2, MAGI1, NPC1, ANGEL2, TET2, TAMM41, NFATC4, GPRC5B, B3GALT4, DAD1, PACSIN1, SIK2, LPAR2, ATP1B2, HSPH1, CA4, ZNF281, UBE2C, ADAM32, DPH2, NIM1K, TRAM1L1, DRAM1, ARHGEF17, ABHD10, AGL, ACBD3, PEAR1, NCOA4, RAB34, INSM1, MIIP, TBPL1, CIMAP3, TBC1D31, KCNJ11, HLF, C20orf96, MAP3K21, NAP1L4, OCA2, SCAI, BUB3, IFNAR2, RBM19, PGR, KCTD1, ATOH8, RTF1, SVOPL, MAP3K8, DNAJC6, PLK5, BARHL1, GLI3, KLF14, CFAP44, HSD17B4, SMAP1, TMEFF2, TUT7, ADCYAP1R1, SPATS2L, PPP1R3C, SUPT5H, MYEF2, SNRNP35, GNAT1, MRPS33, ARHGEF1, LTBP4, KRT8, TMEM170B, NUP155, PRDM8, C1QL1, LEMD2, ELOVL6, TSSC4, PALM2AKAP2, DSC3, DHX9, FAM13C, HSD17B12, CCDC42, CASP7, PHAF1, NTF3, ZNF287, UBB, PLEKHG5, SMAD1, COL9A2, FGFRL1, POM121L2, NVL, CPLANE1, ABCB4, NEMP1, SLC25A23, MCUB, KLHDC1, FOXP2, FIGNL1, EIF3G, DLX3, TMA16, NID2, RUNX3, BCL11B, DNAAF11, UCP1, TRA2A, EHBP1, PCOLCE, TNPO2, OTX1, ATP11A, NR5A2, POLE4, SLC45A1, MFSD2B, CTNNAL1, ITGA11, SLC41A1, TBC1D14, PLXNA4, MALSU1, DRC1, VPS45, MPP2, CLPTM1L, LRP10, NUDT17, ABTB1, GFPT2, ANKAR, NDUFA5, MRPS5, SLC38A3, CENPU, ZBTB14, YJU2B, ARPC2, PLAAT5, GAREM2, TCF7L1, PSMD6, CAMSAP2, UTP6, ZNF354C, CLPSL2, EPB41L1, WNT2, RALGAPB, PANX2, ERC2, ERBB3, SNAI1, EEF1A2, ITPR2, ADAM10, PIAS3, TCOF1, SPMAP2L, BTBD9, PWP1, HVCN1, TGDS, CCDC117, ABCC5, ELF2, DDX46, BRSK1, ASAP3, LYPD1, MED1, DKK3, SPPL3, NXN, SQSTM1, GCK, GLS2, AKAP8L, SCRIB, ZNF318, RIF1, STK35, CERS6, NOD1, CDC14A, CYP26A1, POPDC3, DNAH9, RPS27L, SUCLG1, GHR, LMO1, HELT, PRIMA1, CFAP300, SHISAL2A, STK11IP, DTNBP1, PDLIM1, RCOR3, TAL1, RNF19B, CNNM3, YWHAG, ZNF669, AFF1, EXT2, MRPL28, CBX7, PKM, DYRK1B, ADD2, SMCO4, NFIX, AMPD3, PRRC2A, TBC1D5, ERAP1, UBE3D, SIX4, ACTR3B, GNG4, PSIP1, SIAH1, BAHD1, NFATC2IP, SPNS2, ENPP1, COXFA4L2, ATRN, ZNF804B, CCSAP, MTDH, C1orf56, NRXN3, ABR, SPAG17, FAHD2A, ABI1, DAB1, SLC6A6, PDK2, BIRC2, LYSMD4, HSP90AB1, EN1, SNRNP200, PDE5A, PRSS16, COL14A1, CDC7, OBSL1, LAPTM4B, SDHC, ARPP19, TMEM131L, RPS6KA2, RCC2, ZNF251, ODF2, MGAT3, PHAX, PDZD2, ZHX3, SPC25, CDK2AP2, ID3, INTS4, NSG1, SH2D3C, TPI1, TGFBR2, CSNK1G2, FAM117B, TRMT10C, MDGA1, DUSP4, ZNF792, FNBP4, CFAP65, ZNF202, ATP2B2, NEGR1, NEDD4L, AHCYL1, LMAN2L, RIOX2, NIPBL, TPST1, PPP1R8, FAM89A, C11orf24, UBP1, ADAM22, FAM163A, ZNF488, SLC38A1, ETNPPL, PSMB4, HS6ST1, PTBP3, FAM149A, MTERF1, RNPEP, SPAST, NKX6-1, FAM174C, SEH1L, AADAT, GRIN2C, BLOC1S2, RUBCNL, SLC30A3, CFAP20DC, HPSE, FAM133B, KLHL35, CAPZA2, PER3, CLN3, MTA3, GOSR1, STXBP5L, FRA10AC1, FTCDNL1, C2orf42, NFRKB, COX5A, PLCG2, DENND1C, NEDD4, SERP2, ADCY1, TMEM50B, DPYD, SIAH2, MCU, CSMD2, ZNF445, EXOSC9, SHISA3, ARL4A, ANKRD31, RPL30, VPS35L, ZNF140, POLR3B, LIMK2, ZFPM2, RORA, PTGER4, SLC50A1, GALNT1, CYP1A1, IL7, DHDH, TTLL7, TCF7L2, PI4K2B, RYBP, ARL15, TLX2, AGBL5, ZSCAN22, AKAP9, PROSER2, VWDE, NOX5, RNF144B, TIMM17A, SPG21, CSRNP2, TAOK3, RDX, NPM2, FIP1L1, KIFC1, HES1, CNTFR, COL9A3, ANPEP, RPP14, WNT2B, BCAS3, SLC7A2, GNG8, DNAH2, NMUR1, MMD, CACNA1D, LY6G5C, SPIRE2, FST, FARSA, TEAD3, COA1, TMEM178A, SLC35F5, C2CD2, SFPQ, WDR33, GPR37, KCNT1, FBLN5, TRIM45, RNF44, TCTN1, RRP15, CEP135, CACNA2D3, SLC43A1, IFNAR1, CARMIL2, SGIP1, PSMC4, SHPRH, WDR81, CNOT6, VPS8, EIF3M, RGCC, SLC35F1, NABP2, AKAP19, FGF3, NPAS3, CALR, PYCR1, BMPER, MPHOSPH8, ISM1, IGSF8, HNRNPF, TOX2, NDUFAF1, PRKG1, MTF2, GRIA2, RAB28, TMEM237, ZNF862, VAMP1, LRP2, KIAA0513, SMYD3, PLCL1, PLSCR1, DOP1A, PAK6, SEPTIN5, MEGF9, ZSCAN25, WFS1, GRB14, KIF3C, MSI2, NKX2-3, NSUN4, HIC1, DLX1, SIN3A, RAB1A, PRUNE2, METTL9, SPX, BUB1B, PIANP, TDRP, PAX6, DMRT3, FNDC4, ERO1B, CORO1C, KCNJ8, CECR2, CBLB, JADE2, ZNF789, SRSF10, CNKSR3, ZNF527, DNAJC10, ANO9, CCDC12, POMK, FITM2, C1orf53, WEE1, TASOR, LRRCC1, FBLN7, HYOU1, CLIC4, ACKR3, ZNF790, LHX1, RHBDD1, SIRT1, HSPB1, RNF8, DNER, SNX8, RPH3A, TFDP2
Column: 13148_2019_691_MOESM4_ESM.xlsx-Sheet1-genesUniq
Caption: Table 2. The complete list of all significant probes is given in Additional file **4**  Supplementary Table 3. Genes with at least one hypermethylated promoter island probe. (XLSX 670 kb)

Genes (865): CLDN11, COX5A, NSG1, MCM2, ATOX1, TAL1, SQOR, FADS2, NFYC, ZZZ3, AFF1, DAD1, CDH3, SUFU, DRAM1, SPAG5, TRA2A, COQ9, SNRNP200, EPB41L5, ADK, BDNF, CNKSR3, HPS3, RIOX2, RPUSD4, ZSWIM5, RBM18, OTOP2, PRKG2, ITGA11, MRPL43, DNAH2, FN1, MANEAL, EXOSC9, ATP6V1D, ZNF280D, SEMA3B, GNL3, NBL1, ZBED3, HHIP, H2AZ1, BUB3, POLR1C, CENPK, ELOVL6, SOCS2, ELAC2, PTP4A1, FBXO3, BSDC1, NPM2, PTGER4, OXCT1, COX10, RAB1B, MN1, ANKHD1-EIF4EBP3, H2AJ, UAP1, KCTD9, STRAP, AASDHPPT, PCID2, WDR4, CKAP5, TFAP2A, MTRF1L, ADCY3, WDR82, CRYZL1, FAM133B, MAP3K8, COPB2, EPS8, GFUS, SH2B1, METTL14, METTL3, ONECUT2, PLOD2, PUS7L, SPSB1, C3orf38, NFXL1, CINP, AADAT, DCUN1D1, BAIAP3, LAPTM4B, B3GLCT, PBRM1, MAPT, SLF1, ASAH1, POGK, GPBP1L1, VPS35L, RNF19B, SHFL, COXFA4L2, MLST8, CDK4, CDC42SE2, NR3C2, EEF1A2, RFXANK, STAU1, NUAK2, BLOC1S2, KRT8, KHNYN, SPC25, DYRK1B, RFC4, MRPS24, SIRAL1, ENTPD5, WDR19, CDC37, RRP8, FAM81A, HSPH1, PCOLCE2, TIGD2, OSBPL11, ACBD5, TEAD3, PDK2, HACL2, ERCC8, NFKB2, PFDN6, RCC2, RAB15, GTF2A2, PPM1H, LIMS1, RAB18, GFM2, BIN1, PRPH, SMAP1, PPRC1, EIF3B, GNG3, TBC1D8, PSMD14, MRPS27, TTF2, SLC25A16, EPM2AIP1, AP3M1, RAB6B, MYOZ3, GPI, ASTE1, PDIA6, BBX, MXD4, PPP2R1A, C1orf198, DDX31, SPHK1, ATOH8, RPS21, OSGEP, GOLM2, NDUFA13, FARSA, DERL2, TSEN34, TRMT5, ADGRV1, CBX8, AHSA1, RNF4, ACY1, ATE1, MIX23, SLC16A6, CRYL1, CSMD2, ZNF101, SIN3A, SHF, ATG3, GNS, CDKN1A, PCDHGB6, CNR1, EMID1, SCNN1B, EME1, EIF4E3, ABHD8, CMPK2, LRRFIP1, ASF1B, JRKL, NCAPH2, SNRNP35, GPR63, NDUFA7, RPL30, PSMD6, CCND1, WNT7B, BAHD1, SYNGR3, DHODH, SLC25A40, CNTFR, DOP1A, CHCHD6, ID3, SERTAD4, MRPL27, HSPA1A, XPO4, DPP10, LTBP4, LMNA, RFX5, CHPF, OGDHL, PPP1R7, CCDC117, MAPK1, SPHK2, ZNF768, TOX, MLH1, MLPH, GTF2H4, APEX1, RCOR3, ARFGEF1, SUCLG1, GTF2IRD1, CDK5, TMEM123, RPL18, PARK7, DHX9, TSC22D1, ENO2, CLN3, THAP7, NDUFAF2, ANAPC10, ACTL6A, CUL4A, PARD6A, ERO1B, HEATR5B, C1orf56, CIAPIN1, ANPEP, SRRD, WNT2B, CYRIB, HAPSTR1, NECTIN2, ERP29, LEMD1, HSD17B8, MFAP3, MIS12, EFTUD2, RPS7, PAQR3, METTL8, AKAP19, PDCD4, ALS2, HAT1, FGFRL1, PRMT1, CHAF1B, PDE3A, SIM2, ITM2C, CGNL1, MIER1, RUVBL1, PTCH1, WNT3, MAPK14, EPN1, SAAL1, MSI2, SNRPB2, YJU2B, CFLAR, STOX2, ISLR2, DPY19L4, HOXB3, SGSH, MRRF, SHOC2, RAD54L, FAM78B, CDK7, B3GALT4, CASP7, SCUBE1, PAX6, MGA, ACD, FAM163A, DENND2B, PEX11B, PCGF2, FSIP1, ODF2, ARIH1, ZNF24, ATP6V1C2, FLI1, CA4, BCKDK, SERINC1, COQ7, FEN1, GARIN5A, MRPS17, XRCC1, ARL16, ATF2, RYK, CDC42EP1, OTX1, CHPF2, RAD51C, P2RX4, SORD, DOLPP1, CFAP119, SIX4, TLE4, FAM171A1, TXNDC5, LSM3, GET1, STC2, DNAJC10, MAP3K12, MCUB, RFC2, NUP133, SNAI1, RBM6, STOML2, SLC66A2, ACBD3, FAM91A1, TMUB2, RCN1, RIF1, EIF3G, ANK3, VASP, TBPL1, MTF1, UBB, RPL26L1, DUS4L, RAB1A, NUFIP1, CSNK1G2, BCL11A, LONP1, NR5A2, SMC2, CENPH, SLC25A23, MCOLN3, DPP8, RPAP2, ERCC1, INO80, PSMG2, ATRN, SLC6A6, TMEM9, PDCD2L, SIK2, ZHX3, PRPF31, ARPC1B, SMYD3, ATRIP, CNOT9, GGT7, FST, GTF2H5, SATB2, METTL6, STK11IP, SERPINB8, ARSG, SMARCAD1, TCTN1, TGDS, WSB2, IFT38, PTCD2, GSTM5, NUCB2, CCDC124, TOX4, CLK2, NSUN4, NECTIN3, NUP98, SLC10A7, MEX3B, SOX9, HSPE1, NUDT22, HAX1, SLC43A1, HNRNPD, DOCK9, TMEM268, SDF2, EED, RTF1, NNT, NUP37, THOC6, ZNF207, TMEM219, ANKRD39, EIF5A, RSRC1, LMNB1, ELP2, PLCD1, LMBRD1, TTK, WNT2, BCCIP, HERC1, DUSP4, MRPL50, MED8, SLC35B3, FAAP20, RAP1GDS1, SCAMP5, PNPLA7, EIF3M, WBP11, PSRC1, GTF3C4, POLR2I, NDUFA11, MED18, NOL11, CD81, HNRNPF, CDC7, TAC1, KPNA1, RPP14, ANKAR, OAZ1, WSCD1, ZBTB48, RAB32, SEC14L5, TARBP2, PSMC4, RASA3, COX19, ZBTB35, YBX1, GART, SEH1L, SEC11A, VPS29, PHLDA1, MCM5, SLC35F1, POLE3, CTDSPL2, MYCN, NKX2-2, TNFAIP8, ARSK, EMX1, SLC25A28, CDK9, UBE2C, CCDC106, MOCOS, ATP5PF, RRP15, DPP7, DDN, GJB2, GSPT1, HSP90AB1, GALNT4, C18orf21, SUMF1, DNAI4, MTNAP1, WNT5A, NOD1, GJC1, TAX1BP3, KLC4, C12orf60, CENPL, ZIC2, FAM53C, KRTCAP2, RAB28, IFT74, COL9A2, LSM5, PIAS3, UTP18, MRPL3, NID2, SLC4A2, THOC1, ZMAT3, NOP56, ZFAND2B, PLCG2, DPM1, FAM174C, ALG1, PAK6, SPIRE2, SLC41A1, ZNF581, SLC38A1, HDHD3, TMEFF2, PRUNE2, REXO4, ADD1, ACBD7, CMTM2, KIAA0513, PAPSS2, MIIP, PLSCR1, SLC4A1AP, ZBBX, MBTD1, UGP2, VPS8, MADCAM1, HOXC9, SRPRA, RNF220, CHEK2, CDIN1, HSPD1, CDC25C, SETBP1, ZC3HAV1, MRPL28, SNX8, NCOA4, PHAX, ANO9, HTRA4, NAP1L4, CMTM1, OXR1, PLEKHH1, FOXJ3, UTP15, BUB1B, LRMDA, C8orf58, UBE2F, SCMH1, GEMIN4, CEP135, CYBRD1, LEMD2, CCT4, JOSD1, TMEM69, CIAO2B, CCNE2, CNNM4, RRM2, KIFC1, HSD17B12, PRKACB, LARP4B, TTC3, YPEL5, CSTF3, RASSF1, MPHOSPH8, SLC39A6, NDUFV3, NDUFS3, FAM120B, ORMDL1, CTNNAL1, PPME1, ACAT1, NFIX, ZHX1, YWHAG, C8orf76, ANTXR1, TBCD, TAF1D, ARL15, NTF3, FIGNL1, RNF8, NPC1, PSMB4, CRIPT, PI4K2B, YRDC, MRPL36, ELF1, FYTTD1, SOD2, MRPL41, TMEM176B, CPEB2, TLCD4, LPIN1, ABCE1, TRIOBP, VIRMA, DGCR6, GFOD1, COP1, APBA3, CIBAR1, LIFR, CASZ1, TMED2, OXTR, ABHD2, SLC9A5, ZNF792, DPH2, COL14A1, MTSS1, UROS, ZNF32, USP14, TCF7L1, MYLIP, KLHL35, GPR19, VRK1, PIK3R3, SEMA6D, MRPL18, TECPR1, EHHADH, MARK1, SAMD13, SPESP1, CBX7, RIOK2, FPGS, RDM1, GLMN, PLD6, ABHD14B, RXYLT1, NEDD4L, KRT222, ABCC5, PRICKLE4, SND1, NDRG1, AURKA, MYC, AGK, FAM162A, ZW10, CNOT7, GJA3, HSD17B6, LSM4, ATP1B2, ACTR3B, IRAK4, TUBB2B, FZD8, TPI1, ETFDH, PUS1, MND1, JSRP1, NR1H2, PDLIM1, BLCAP, PFKFB3, PEX10, LSM14A, GIPC1, HOXA2, SLC38A6, CDCA2, C2CD2, ZNF358, SKIC3, ACAD8, ACADVL, SLFN5, HYCC2, SNX25, DTD1, WDFY2, LASP1, TCP1, APPBP2, MTHFD2, IMP4, PGRMC2, HDGF, CLNS1A, MED19, CCDC15, TEF, CKS1B, FKBP4, PLPP3, PPP1R14C, ZNF189, ARHGAP17, CARS2, DHDDS, WEE1, PLAA, PRIM1, SV2B, PKIB, KIF5B, GLS2, EIF2A, ZNF567, ZNF668, NUP153, DCLRE1B, PNPLA6, TGFBR2, TIMM17A, PWP1, ZNF281, STAT1, NKX2-3, DNAAF19, HAVCR2, NSA2, NFIB, AP2S1, BRSK1, RSL1D1, HPSE, SIRT6, TMED7, CFAP300, CENPM, VMA22, AHCYL1, SEZ6, POLR3C, UBQLN4, FAR1, SERP2, TFB2M, VLDLR, ASAP3, FBXO5, PIGP, BIRC6, FBXO6, ZNF789, PYCR1, GHR, MRPS34, RPA2, VEGFA, QTRT1, WDR36, SLC26A2, SLC35A3, YWHAH, RPL8, C6orf120, SGIP1, ARPP19, NTN1, BCAR3, C2orf15, MRPS35, TP53BP1, NVL, RBM14, UBP1, SLC25A12, ZNF200, UTP6, SERP1, CHMP2B, RPL35, EXOSC1, SCRIB, XPO5, DUSP18, CYREN, CAPN7, KLHL18, TMBIM4, CASP6, XPNPEP3, COMT, INTS4, ZNF688, HACL1, NUP155, RND2, ABHD10, PPWD1, PCOLCE, BKGD, SPPL3, INPP5B, ACTR1A, PRRT1, CCDC59, SLC16A9, PDE4C, TRIM32, HSPA1L, CHGA, MAD2L2, AGPAT5, LACTB2, SHISA3, EFHD1, PITPNB, FAM89A, MTDH, HOXA9, VKORC1, VPS45, CES2, PAK1, ABHD14A
Column: 13148_2019_691_MOESM5_ESM.xlsx-Supplementary_Table_4-genesUniq
Caption: ATP1B2. The complete list of all differentially expressed genes is given in Additional file **5**  Supplementary Table 4. Differentially expressed genes in BRAF-mutant microsatellite unstable CRCs, as compared with our list of hypermethylated gene promoter-associated probes. (XLSX 42 kb)

Genes (7): NTNG1, JAM2, RET, PDGFD, MCIDAS, GSG1L, RERG
Column: 13148_2019_691_MOESM6_ESM.xlsx-Sheet_1-genesUniq
Caption: the MethylationEPIC array did not differ significantly between SSAs and SSAD backgrounds (Additional file **6**)  Supplementary Table 5. The probes identified by Andrew et al. [39], as assessed on the MethylationEPIC array in our study. (XLSX 11 kb)

Paper: PMC6570920
